Gene lists read by software from the paper's tables and supplementary files (Rummagene). Names were converted to human gene symbols, whatever the organism studied; row order is not kept.

Genes (10): ALK BTK CSF1R EGFR FLT3 JAK3 KDR MAP2K1 ROS1 ZHX2
Column: nihms-2134573.nxml-Table_1-Target

Paper: PMC12834180
